Source: Rummagene, which extracts columns of genes from supplementary tables. Genes are given as human symbols even where the study used another organism, and not in the table's order.

Genes (54): AMELX, AMELY, ANXA9, AQP11, ARPP19, ATP1A1, BACE2, BAG6, BATF2, BCHE, BEND7, BFSP2, BHMT2, CA4, CAD, CCHCR1, CD34, CELF6, DDX59, DDX6, DIS3L2, ETV3, F11R, FLYWCH2, GALNS, GLG1, HAGH, HDHD3, HERC3, IL34, KAT14, LLGL2, LUC7L3, MDH2, MRTFA, MTA2, MTO1, MYO18A, NCOR1, NDUFA6, NDUFB6, NOL4L, OSTM1, PACS1, PSPC1, PTPN1, REPIN1, SPACDR, TM7SF2, TMEM126A, TMEM258, TRAPPC8, TRUB2, TSHR
Column: 41540_2019_90_MOESM4_ESM.xlsx-BRCA_GeneSets-Unnamed_91
Caption: of the data, the clusters of co-expression (subsequently referred to as modules, Supplemental Table **2**)  Supplemental Table 2

Genes (56): AMELY, AMHR2, ANXA11, AR, ARSK, ATP2B1, BAHCC1, BARX1, BCL2A1, BEAN1, BICC1, BICD2, BIN1, C8G, CACNA2D3, CADM4, CCNA2, CD36, CEP135, CEP20, DDX17, DENND3, DLG1, EXOC8, FAM20B, GAN, GOT2, HAGHL, HIPK2, IQCC, KCNA2, KCNK3, MAFG, MAML3, MEPCE, MTRF1L, MYO18A, NAGLU, NDEL1, NDUFV2, NF2, NOP56, PAFAH1B1, PAK1, PCMT1, PROSER1, RB1, RHBDD2, TMEM126B, TMEM134, TUBB4B, TUSC1, TXNDC5, UBE4A, ZNF792, ZNFX1
Column: 41540_2019_90_MOESM4_ESM.xlsx-BRCA_GeneSets-Unnamed_92
Caption: of the data, the clusters of co-expression (subsequently referred to as modules, Supplemental Table **2**)  Supplemental Table 2

Genes (57): AMHR2, ANGEL1, AP1M2, AREG, ASAH2B, ATP5PB, BAK1, BATF3, BCL11B, BEND6, BIN2, BLACAT1, BMP1, CALCRL, CALM3, CCNB1, CD44, CEP164, DENND4C, DENND6B, DLGAP4, DRC4, F11R, FUS, GPR173, HCFC1R1, HIGD2A, IFT43, ISX, KCNQ1, KIFC2, MAPK1IP1L, MOSPD3, MPST, NAGLU, NAGS, NDUFAF7, NEDD1, NFATC1, NIPSNAP1, NSFL1C, PDCD2, PHRF1, PSPC1, RAB22A, RBM26, RINT1, SACK1G, SPMIP6, TMEM216, TMEM223, TXNL1, UBAC1, USP28, WNT10A, ZNF765, ZNF793
Column: 41540_2019_90_MOESM4_ESM.xlsx-BRCA_GeneSets-Unnamed_93
Caption: of the data, the clusters of co-expression (subsequently referred to as modules, Supplemental Table **2**)  Supplemental Table 2

Genes (59): ANGEL1, ANGPT4, APBB2, ARFGEF3, ASB7, ATP5MC3, BAX, BBOX1, BFSP2, BGN, BIRC3, BMP2, BMP2K, C9orf40, CALR, CASQ2, CCNB2, CD93, CES4A, DHRS1, DNAH6, ENTREP3, FAM20B, GCSH, GDE1, GSE1, HGFAC, HINT1, ILDR1, JSRP1, KIRREL2, LACTB2, LRRC45, MAP3K3, MARK3, MPLKIP, MRPL40, NAGS, NBR1, NEURL2, NFX1, NOL12, NT5DC1, NXT1, PDSS2, PELP1, PITPNM1, RAE1, RB1, RCBTB1, RSBN1L, TMEM258, TMX2, TOMM7, UBAP1, UCP3, VPS11, ZBTB32, ZNF776
Column: 41540_2019_90_MOESM4_ESM.xlsx-BRCA_GeneSets-Unnamed_94
Caption: of the data, the clusters of co-expression (subsequently referred to as modules, Supplemental Table **2**)  Supplemental Table 2

Genes (52): ANGPT4, ANGPTL3, APH1B, ARFIP2, ASCC1, BCL11A, BHLHE22, BIN1, BLK, BMP8A, CAPNS1, CAT, CCNE1, CD200, CHD8, DHFR2, DMTF1, DNAJC30, FBXO28, GDI1, GFOD2, HEATR3, IPO4, KLC3, LRRC14, LRRC59, MAT2A, MRPL32, MTFP1, NBR1, NPC1, NUP43, NUP88, OBSL1, PEMT, PEX3, PKP3, RALY, RBM26, RFXAP, SACK1G, SAMD10, SAMTOR, TPCN2, TRHDE, UBE4A, UHRF2, URM1, VPS26B, ZNF215, ZNF780A, ZNF805
Column: 41540_2019_90_MOESM4_ESM.xlsx-BRCA_GeneSets-Unnamed_95
Caption: of the data, the clusters of co-expression (subsequently referred to as modules, Supplemental Table **2**)  Supplemental Table 2

Genes (56): ANGPTL3, ANGPTL8, APMAP, ARHGAP29, ASNSD1, ATP5PO, BCS1L, BEGAIN, BHLHE41, BIN2, BNC2, BOC, BRSK1, CAPNS2, CAV1, CCNF, CD300LG, CHKA, DICER1, DNAH1, DRD1, ENTREP3, FDPS, GDPD3, GLG1, HIRIP3, HOXC4, HSBP1, IFTAP, IRF2BPL, KCNK3, KLK2, LRRC69, LUC7L3, MCRIP1, METTL25, MRPS17, MTMR3, NEK8, NSUN2, NUS1, OBSCN, OSBPL2, PEX7, PFAS, PLCB3, RCBTB1, RNF6, SDHAF4, TRMT112, UBA52, USP28, VCP, WDR5, YAP1, ZNF780B
Column: 41540_2019_90_MOESM4_ESM.xlsx-BRCA_GeneSets-Unnamed_96
Caption: of the data, the clusters of co-expression (subsequently referred to as modules, Supplemental Table **2**)  Supplemental Table 2

Genes (54): ANGPTL8, ANK1, APOF, ARHGAP32, ATAD1, ATP6AP2, BDH1, BEND7, BHMT2, BIRC3, BST1, BTBD19, CARM1, CAV2, CCSAP, CD302, DIP2A, DOCK6, DYNC2I2, FBXO28, GFER, GOT2, HMOX2, HSD11B2, ISCA2, KCNQ1, KLK15, LRRCC1, MAFG, MED13, MLH3, MRPS33, MYORG, NEK8, NF1, NUDT2, NUP50, OBI1, ORC3, OSER1, PFN1, PGM3, POLD3, RBBP9, RFXAP, SEM1, TOMM7, TOP6BL, TRPT1, UBXN1, VPS11, VPS4B, ZBTB44, ZNF813
Column: 41540_2019_90_MOESM4_ESM.xlsx-BRCA_GeneSets-Unnamed_97
Caption: of the data, the clusters of co-expression (subsequently referred to as modules, Supplemental Table **2**)  Supplemental Table 2

Genes (57): ANK1, ANKRD1, APOM, ARHGAP35, ATAD2B, ATP6V1A, BICC1, BICD2, BICRA, BLK, BRI3, C1QTNF1, CARTPT, CAVIN2, CCT4, CDH5, CIART, CIMAP1B, DIS3L2, DOK4, DUSP19, FDPS, FLAD1, GGA2, GPR173, HSD3B7, HSDL1, ITPR1, KIRREL2, KRABD3, LYPLA1, METTL2A, MNAT1, MTERF1, NDUFA6, NF1, NFE2L1, OSBPL1A, OSTM1, PCED1A, PHF10, PHF23, POLR2G, RBCK1, RNF6, SAP18, SLC4A2, SPINDOC, TRHDE, TTC9C, VPS26B, VPS51, ZBTB34, ZBTB5, ZFAND5, ZNF792, ZNF814
Column: 41540_2019_90_MOESM4_ESM.xlsx-BRCA_GeneSets-Unnamed_98
Caption: of the data, the clusters of co-expression (subsequently referred to as modules, Supplemental Table **2**)  Supplemental Table 2

Genes (57): ANKRD1, ANKRD34C, AQP11, ARHGAP36, ATE1, ATP8B3, BICD1, BLACAT1, BLNK, BMS1, BRINP1, BTK, C1QTNF3, CBLB, CBLC, CCT5, CDH6, CIRBP, DTX3, FERRY3, FLVCR1, GLYR1, GSE1, HOXC8, HSPA1L, IST1, JKAMP, KLC3, KRTAP4-1, MAF1, MAP3K3, METTL23, MOAP1, NADK2, NF2, NFE2L1, NKIRAS2, OBI1, OR2F1, PAFAH1B1, PAIP1, PCMT1, PDRG1, PHIP, PITPNA, POLR2L, RDH16, SETDB2, SLC12A9, TUBA4B, UBA52, YAP1, ZBED3, ZCCHC2, ZDHHC12, ZNF202, ZNF793
Column: 41540_2019_90_MOESM4_ESM.xlsx-BRCA_GeneSets-Unnamed_99
Caption: of the data, the clusters of co-expression (subsequently referred to as modules, Supplemental Table **2**)  Supplemental Table 2

Genes (55): ANKRD34C, ANKRD53, AR, ARHGAP44, ATF1, ATR, BIVM, BMP2, BOK, BRINP3, BRSK1, BTLA, C1QTNF6, CBLN4, CC2D1A, CCT7, CDH23, CLASRP, EBLN2, EIF2AK4, FLAD1, GNG7, HEATR3, HOXC9, HTR7, ITFG1, KDM6A, KLK2, KRTAP4-5, MAL2, MAT2A, MIF4GD, MOSPD2, NAPEPLD, NIPSNAP1, NKIRAS2, NLE1, OR51B4, PDCD2, PFDN4, POLR3G, PPFIA1, RNF114, SAP18, SLC25A15, SLC25A40, SPRING1, TENT4A, TUT1, UBXN1, ZBTB44, ZCCHC7, ZMYND19, ZNF829, ZPR1
Column: 41540_2019_90_MOESM4_ESM.xlsx-BRCA_GeneSets-Unnamed_100
Caption: of the data, the clusters of co-expression (subsequently referred to as modules, Supplemental Table **2**)  Supplemental Table 2

Genes (55): ANKRD53, AREG, ARHGEF12, ATF2, ATRX, BMP1, BPHL, BST1, BTBD3, BTN2A1, C1QTNF7, CC2D1B, CCDC3, CDO1, CLCF1, DLG1, ECE1, FLVCR1, FOLR3, GNG13, HOXC10, HSBP1, IFT140, KARS1, KHDRBS1, KLK15, KY, MAPK15, MCRIP1, MTRFR, NDUFA1, NLE1, NLK, NOL12, OSBP2, PDSS2, PELP1, PIGU, POLR1G, POLR2A, PPIL4, PPME1, ROMO1, SAMTOR, SETDB2, SLC25A30, SMKR1, VEGFB, VPS51, ZDHHC21, ZFAND5, ZNF490, ZNF79, ZNF805, ZNF850
Column: 41540_2019_90_MOESM4_ESM.xlsx-BRCA_GeneSets-Unnamed_101
Caption: of the data, the clusters of co-expression (subsequently referred to as modules, Supplemental Table **2**)  Supplemental Table 2

Genes (48): ARFGEF3, ARHGEF26, ATG3, ATXN7L3B, BMP2K, BOC, BRAT1, BTN2A2, C15orf61, C1R, CCDC22, CCDC68, CDC6, CEP68, CLCN6, DLGAP4, ECHDC2, ELOA2, GNPTG, HOXC11, HSD11B2, INO80E, KATNB1, KIAA0586, KRABD3, LACRT, MCM4, MED13, MYSM1, NDUFB2, NLK, NMT1, PACSIN2, PEMT, PEX3, POLR3F, PPIL6, PPP1CA, RPN2, SLC25A15, SLC38A2, SRPK2, YIF1A, ZBED3, ZNF189, ZNF202, ZNF880, ZW10
Column: 41540_2019_90_MOESM4_ESM.xlsx-BRCA_GeneSets-Unnamed_102
Caption: of the data, the clusters of co-expression (subsequently referred to as modules, Supplemental Table **2**)  Supplemental Table 2

Genes (49): ANP32D, ARFIP2, ARHGEF37, ATG4A, AUH, BMP8A, BRD4, BTK, BTN3A1, C1RL, CCDC102B, CCDC61, CDC7, CEP112, CLK1, DNAH6, ECHS1, FOLR3, GALNT2, GRIN2D, HDIP1, HOXC13, HSDL1, IQCE, KIAA0513, KLHDC1, KRTAP4-1, LDB3, MCMDC2, METTL2A, NMT1, NPEPPS, PARVB, PEX7, PFAS, PHLPP1, POPDC1, PPP1R14B, PPP1R3D, PPP2R3C, PRPF8, RPS21, SLC25A30, SPATA13, STYXL1, ZNF658, ZNF813, ZPR1, ZSCAN18
Column: 41540_2019_90_MOESM4_ESM.xlsx-BRCA_GeneSets-Unnamed_103
Caption: of the data, the clusters of co-expression (subsequently referred to as modules, Supplemental Table **2**)  Supplemental Table 2

Genes (53): ANP32D, ANXA10, ARHGAP29, ARL3, ATG5, AZI2, BNC2, BRI3, BRPF1, BTLA, BTN3A2, C1GALT1, C1S, CCDC178, CCDC81, CDC20, CFD, CLK4, DNAJC30, EFNA2, ENOSF1, GATAD2B, GSPT1, HROB, ICMT, IST1, KLHDC2, KRTAP4-5, LIN7B, MATCAP1, MED30, METTL23, NEDD8, NPEPPS, NSF, NUP42, NUP50, PDGFB, PFN1, PGM3, PIAS2, PPP2R5B, PRPSAP2, PSMB1, RTF2, SLC38A2, SPRYD7, SYPL1, ZDHHC5, ZNF490, ZNF684, ZNF814, ZSCAN22
Column: 41540_2019_90_MOESM4_ESM.xlsx-BRCA_GeneSets-Unnamed_104
Caption: of the data, the clusters of co-expression (subsequently referred to as modules, Supplemental Table **2**)  Supplemental Table 2

Genes (50): ANXA10, ANXA13, ARHGAP32, ARMC3, ATG12, B3GALNT1, BRINP1, BRPF3, BTBD19, BTN2A1, BTN3A3, C18orf21, C1GALT1C1L, CCDC86, CCL14, CDC25A, CFI, CIMAP1B, CLSTN1, CZIB, DRD1, EML3, GALNT2, GBA1, GTF3C1, IER5L, ITFG1, KAT8, KLHDC4, KTN1, KY, MKS1, NEMF, NSF, NSRP1, ORC5, PDXP, PHF10, PHF23, PIGN, PPP6R3, PSMA7, PSMB6, SCAND1, SLC33A2, SLC60A1, SPATA13, SSTR5, TAF6, ZW10
Column: 41540_2019_90_MOESM4_ESM.xlsx-BRCA_GeneSets-Unnamed_105
Caption: of the data, the clusters of co-expression (subsequently referred to as modules, Supplemental Table **2**)  Supplemental Table 2

Genes (49): ANXA13, AOC2, ARHGAP35, ATIC, B4GALT4, BRINP3, BSDC1, BTN2A2, C18orf54, C1QTNF1, CATSPERT, CCM2L, CDC25B, CHL1, CNNM2, DCPH1, ENGASE, ENTPD5, GATAD2B, H1-10, INAVA, INPP5E, KARS1, KCTD5, KLHL36, LACRT, LIN52, MRPL12, NSRP1, NT5C3B, NUDT14, OR2F1, PDAP1, PES1, PHIP, PIGO, PITPNA, PRDX5, PSMF1, PUS10, RANGRF, SEC23B, SLC68A1, SPRYD7, STK24, TMEM35B, YJU2, ZNF511, ZNF829
Column: 41540_2019_90_MOESM4_ESM.xlsx-BRCA_GeneSets-Unnamed_106
Caption: of the data, the clusters of co-expression (subsequently referred to as modules, Supplemental Table **2**)  Supplemental Table 2

Genes (48): AOC2, APC2, ARHGAP36, ARNT2, ATL2, BSG, BTBD3, BTN3A1, C1QA, C1QTNF3, C1orf116, C3, CCDC124, CD1D, CDC25C, CHRDL1, CNOT10, DUSP19, ECPAS, EP400, EPC1, GBA1, HAGH, KATNB1, KCTD13, KRT83, LDB3, LRRC14, MIF4GD, MRPL27, NT5C3B, NUFIP2, OR51B4, OSGEP, PEX1, PEX26, PIK3C3, PNISR, PRPF19, PTPN1, QRSL1, RNASEK, SELENOS, SSTR5, SUCLA2, TMEM60, ZNF556, ZNF850
Column: 41540_2019_90_MOESM4_ESM.xlsx-BRCA_GeneSets-Unnamed_107
Caption: of the data, the clusters of co-expression (subsequently referred to as modules, Supplemental Table **2**)  Supplemental Table 2

Genes (47): APC2, APCS, ARHGAP44, ARPIN, ATP1A1, BAG3, BTBD2, BTN3A2, C1QB, C1QTNF6, C21orf58, C2CD2, C3orf80, CCDC167, CD34, CDC45, CHST1, COLQ, EPB41, ERC1, GGPS1, HAGHL, KATNIP, KIAA0513, KIF13A, LIN7B, LIPC, LOC400499, LRRC69, NUFIP2, OPRL1, OSBP2, OTUB2, PHF5A, PLAA, POLR2A, POLR3G, PSMD13, PTPN4, RARS2, RNF167, SLC4A3, STK24, SUGT1, TMEM120A, ZNF880, ZNHIT2
Column: 41540_2019_90_MOESM4_ESM.xlsx-BRCA_GeneSets-Unnamed_108
Caption: of the data, the clusters of co-expression (subsequently referred to as modules, Supplemental Table **2**)  Supplemental Table 2

Genes (42): APCS, APOA4, ARHGEF12, ATP1B3, BAZ1A, BTN3A3, BYSL, C1QC, C1QTNF7, C5orf46, CCDC198, CD36, CDC123, CHST7, COQ10A, EIF2AK4, ESR2, EXOSC10, GLMP, HCFC1R1, KNOP1, LRRCC1, MAB21L4, MATCAP1, MRPL58, OPRL1, ORMDL3, OXA1L, PACSIN2, PI4KA, PLEKHA8, PLGRKT, POPDC1, PPIL4, PTDSS2, REV3L, RPA1, SLC52A3, SUCLA2, SUPT20H, TMEM168, ZSCAN18
Column: 41540_2019_90_MOESM4_ESM.xlsx-BRCA_GeneSets-Unnamed_109
Caption: of the data, the clusters of co-expression (subsequently referred to as modules, Supplemental Table **2**)  Supplemental Table 2

Genes (44): AKAP19, APOA4, APOB, ARHGEF26, ARRB1, ATP2B1, BAZ2B, C1GALT1, C1R, C1orf159, C1orf54, C8orf48, CCL27, CD44, CDCA2, CIDEA, CPSF7, EXO5, EYA3, GGPS1, GLRX2, HGFAC, KLHDC4, LAMA5, LDHD, LYPLA1, MROH1, MRPS7, ORMDL3, OSBPL7, PACS2, PARVB, PLOD3, PLPP6, PPIL6, RAB1B, RAB22A, RHPN2, RPAIN, SMIM26, SUGT1, TAS2R10, TMEM209, ZSCAN22
Column: 41540_2019_90_MOESM4_ESM.xlsx-BRCA_GeneSets-Unnamed_110
Caption: of the data, the clusters of co-expression (subsequently referred to as modules, Supplemental Table **2**)  Supplemental Table 2

Genes (44): AOPEP, APOB, APOBEC1, ARHGEF37, ARRDC1, ATP2C1, BBIP1, C1GALT1C1L, C1QA, C1RL, C1orf162, C1orf216, CA6, CCND3, CD93, CDCA3, CRELD1, DIPK2A, ELOA2, FAHD2B, GARIN1A, GLMP, GNPAT, KLHL36, LCMT1, MAF1, MAML3, MROH6, MRPS23, OSBPL7, PAPOLA, PDGFB, PICK1, PMAIP1, PMPCB, PPP2R3C, RAB6C, RAE1, RLF, SAT2, SNRPB, SUPT20H, TDRD3, TMEM243
Column: 41540_2019_90_MOESM4_ESM.xlsx-BRCA_GeneSets-Unnamed_111
Caption: of the data, the clusters of co-expression (subsequently referred to as modules, Supplemental Table **2**)  Supplemental Table 2

Genes (45): APOBEC1, APOBEC2, ARL3, ARMH1, ATP5PB, BBS10, C11orf24, C1QB, C1S, C6orf47, CABP7, CCNQ, CD200, CDCA4, CKMT2, CROCC, FAM111A, GLRX2, GOLPH3L, HIRIP3, INAVA, KRT83, LMAN2, LOC400499, MAL2, MAP1LC3B, MAP3K9, MKS1, MRPL13, MSI2, PDXP, PEX12, PGCKA1, PIM3, PNPLA8, POLI, PREP, PRPF8, RALGAPB, RNF146, SCO1, SNRPB2, TAS2R10, TFDP1, TMEM248
Column: 41540_2019_90_MOESM4_ESM.xlsx-BRCA_GeneSets-Unnamed_112
Caption: of the data, the clusters of co-expression (subsequently referred to as modules, Supplemental Table **2**)  Supplemental Table 2

Genes (46): APOBEC2, APOC3, ARMC3, ATP5MC3, BCAS2, C10orf90, C1QC, C1orf116, C2, CACYBP, CD300LG, CD320, CDCA5, CLDN5, CZIB, ENOSF1, FAM161B, FHIP1B, GNPAT, GORAB, HMOX2, ILRUN, LIPC, LRCH4, MAPK15, MAPK1IP1L, MARVELD3, MRPL12, MRPL15, MTMR4, PCK2, PES1, PEX12, PGAP3, PITPNB, POLD2, PPP4R1, PRPSAP2, PSMB1, RAD9A, RALY, RNGTT, SNX5, TDRD3, TGDS, TMUB1
Column: 41540_2019_90_MOESM4_ESM.xlsx-BRCA_GeneSets-Unnamed_113
Caption: of the data, the clusters of co-expression (subsequently referred to as modules, Supplemental Table **2**)  Supplemental Table 2

Genes (44): APOC3, ARMH4, ARSG, BCCIP, C1orf54, C2CD2, C3AR1, C6orf136, CAMP, CATSPERT, CD302, CDC34, CLEC1A, CRY2, DCPH1, FAM193B, FBXW12, GOLPH3L, GPATCH4, HSD3B7, LITAF, LRP3, MARK3, MBTPS1, MCM4, MRPL27, MRPS28, NARF, PCLO, PEX26, PGAP3, PHF8, PKM, POLR2J, PRELID3A, PSMB6, PSME4, RBM4, RPF2, SPAG4, TFDP1, THSD1, TNPO3, ZFTA
Column: 41540_2019_90_MOESM4_ESM.xlsx-BRCA_GeneSets-Unnamed_114
Caption: of the data, the clusters of co-expression (subsequently referred to as modules, Supplemental Table **2**)  Supplemental Table 2

Genes (42): APOL5, ARNT2, ASAH1, ATP5PO, BCDIN3D, C14orf132, C1orf162, C2CD4A, C3, C5AR1, CAMTA1, CDC37, CDC42EP3, CDCA8, CDIN1, CLEC3B, CRYGS, ENTPD5, FCF1, GON4L, GPHRB, HSPA1L, INTS15, LMF1, MCMDC2, MEIOB, MTBP, NAT9, PCNX4, PHF12, PHF5A, PHF8, PLXNB2, PRSS16, RANGRF, RASGRP4, RCE1, RSPH3, SRC, TGDS, TM9SF2, TRIM54
Column: 41540_2019_90_MOESM4_ESM.xlsx-BRCA_GeneSets-Unnamed_115
Caption: of the data, the clusters of co-expression (subsequently referred to as modules, Supplemental Table **2**)  Supplemental Table 2

Genes (48): APOL5, AQP2, ARMH1, ARPIN, ASB8, ATP6AP2, BCL10, C19orf12, C2CD4B, C3orf80, C5orf58, CARHSP1, CDH15, CDH24, CDH5, CLEC14A, CST5, CYREN, DNAAF9, EPC1, FANCM, GORAB, HTR7, IFT56, LRTM2, MAN1B1, MED30, METTL25, MLYCD, MRPL58, MTDH, NDUFAF8, PHF12, PHKA2, PI4KA, PIGH, PMM1, POMZP3, PSMG2, PUS10, RBBP9, RELA, RNASEK, RTN4IP1, SLC25A11, SLC9D1, SRXN1, THSD1
Column: 41540_2019_90_MOESM4_ESM.xlsx-BRCA_GeneSets-Unnamed_116
Caption: of the data, the clusters of co-expression (subsequently referred to as modules, Supplemental Table **2**)  Supplemental Table 2

Genes (47): AQP2, AQP4, ASB13, ATP6V1A, BCLAF3, C2, C20orf141, C5orf46, CACNA1C, CASP2, CDH26, CDH6, CDK1, CHLSN, CMA1, ECRG4, ERC1, FBXL12, GPATCH4, GPR137B, IFT140, LRCH4, MAP1LC3B, MAPKAP1, MAPRE3, MESP1, MLH3, MMP15, MRPS7, MTERF3, PHKA2, PIGS, PIKFYVE, PNPLA3, POP7, PTPN2, QRSL1, RBCK1, RNASEH2C, RNF167, RWDD1, SPMIP4, SS18L1, TM9SF2, TMTC4, TYW1, UQCC5
Column: 41540_2019_90_MOESM4_ESM.xlsx-BRCA_GeneSets-Unnamed_117
Caption: of the data, the clusters of co-expression (subsequently referred to as modules, Supplemental Table **2**)  Supplemental Table 2

Genes (48): AQP4, AQP6, ARRB1, ATP8B3, BIRC6, C11orf21, C12orf56, C21orf91, C3AR1, C8orf48, CACNA1G, CBR3, CDH23, CDK16, CDK2, CTDSP1, ESR2, FITM1, GPHRB, GRHL3, LRP3, MAB21L4, MARVELD3, MCRS1, MDGA1, MESP2, MNAT1, MON1B, MRPS23, MTFR1, NME1-NME2, PICK1, PIGS, PIP4K2B, PIP4P1, POLDIP3, POT1, RALBP1, RARS2, RDH16, RNF121, RPA1, RWDD2A, SLC9D1, SMYD4, STAU1, TPP2, UGT2B4
Column: 41540_2019_90_MOESM4_ESM.xlsx-BRCA_GeneSets-Unnamed_118
Caption: of the data, the clusters of co-expression (subsequently referred to as modules, Supplemental Table **2**)  Supplemental Table 2

Genes (44): AKAP19, AOPEP, AQP6, AQP8, ARRDC1, ASMTL, ATP13A3, BLOC1S2, C5AR1, CA2, CACNA2D1, CDK2AP1, CDO1, CEL, CNTFR, CUL9, EXO5, GRM2, INO80E, MBTPS1, MED22, METTL1, MOAP1, MSI2, MTHFSD, MTSS1, NOL11, PIM3, PIP4K2B, PLEKHG3, PLEKHH3, POLR2F, PPIA, PRMT2IP, RANBP6, REPS1, RHEBL1, RPAIN, SCAF8, SLC33A2, SNX17, STK35, TMTC4, VAMP8
Column: 41540_2019_90_MOESM4_ESM.xlsx-BRCA_GeneSets-Unnamed_119
Caption: of the data, the clusters of co-expression (subsequently referred to as modules, Supplemental Table **2**)  Supplemental Table 2

Genes (46): AQP8, ARC, ASPH, ATPAF1, BLOC1S5, C16orf54, CA3, CADM1, CBX2, CDK4, CENPB, CEP68, COL4A1, CYB561D1, DIPK2A, FAHD2B, FNBP4, GPR137B, GTF2IRD1, IQCE, LRTM2, MEIOB, MGAT3, MOSPD2, MTMR4, MTSS2, MYBL1, NPLOC4, PITPNB, PLEKHH3, PLEKHM1, PNMA1, POLR3H, PPP1R35, RBBP8, REV3L, RNF114, RNH1, SAT2, SEC63, SOX5, SPATA31G1, STX16, TPP2, TUBGCP3, VKORC1L1
Column: 41540_2019_90_MOESM4_ESM.xlsx-BRCA_GeneSets-Unnamed_120
Caption: of the data, the clusters of co-expression (subsequently referred to as modules, Supplemental Table **2**)  Supplemental Table 2

Genes (43): ARC, ARG1, ASTE1, ATR, BLZF1, C11orf24, C22orf31, C5orf58, CA9, CADPS, CCDC18, CDK5R1, CEP85L, CGREF1, COL4A2, CYB561D2, FAM174C, FRS3, GRHL3, GUK1, MAPRE3, MGAT5B, MLYCD, MVD, NARF, NT5C, PGCKA1, PKM, PLEKHM1, PNMT, POLE4, PPIL2, PSMA2, RGP1, RHPN2, ROMO1, SCD, SENP6, SLC61A1, SPAG7, SYCP2, UBAC2, VPS18
Column: 41540_2019_90_MOESM4_ESM.xlsx-BRCA_GeneSets-Unnamed_121
Caption: of the data, the clusters of co-expression (subsequently referred to as modules, Supplemental Table **2**)  Supplemental Table 2

Genes (47): ARG1, ARG2, ARSG, ASTN2, ATRX, BMPR1A, C10orf90, C19orf25, CA13, CACNA2D4, CALD1, CCDC28B, CDKAL1, CEP112, CHCHD6, COL14A1, DAG1, FAM161B, FRYL, GRM2, HAX1, KAT8, MDGA1, MIGA2, MMP15, MSI1, MYSM1, NAE1, NAPRT, NAT9, NUP85, PLXNB2, PNMT, PNPO, POMT2, RLF, RNF38, RPN2, RRP8, SCO1, SERAC1, SPMIP4, STX8, SYNGR3, TUBGCP3, UBL3, VPS50
Column: 41540_2019_90_MOESM4_ESM.xlsx-BRCA_GeneSets-Unnamed_122
Caption: of the data, the clusters of co-expression (subsequently referred to as modules, Supplemental Table **2**)  Supplemental Table 2

Genes (47): ARG2, ARHGDIG, ARMH4, ASAH1, ATG16L1, ATXN7L3B, BMPR2, C11orf21, C19orf47, CALB2, CALHM2, CALHM6, CCDC34, CDKN2A, CES1, CIMAP1D, COL15A1, DBP, FARSB, FSHB, GTF2IRD1, HCN3, KCTD5, LUC7L, METTL1, MON1B, MUC6, NBN, NDUFAF8, NFATC3, PMM1, PNPO, POLDIP2, PPM1A, PRR14L, PSMC2, RNF146, RNMT, RPS21, RSF1, SERINC1, TAF4, TIMM22, UBAC2, UCHL3, ZC3HC1, ZFTA
Column: 41540_2019_90_MOESM4_ESM.xlsx-BRCA_GeneSets-Unnamed_123
Caption: of the data, the clusters of co-expression (subsequently referred to as modules, Supplemental Table **2**)  Supplemental Table 2

Genes (45): ARHGDIG, ARHGEF38, ASB8, ATP1B1, AUH, BNIP2, C14orf132, C19orf53, CALHM5, CALML5, CAMK2D, CDKN2D, CFD, CIC, COL21A1, DCAF1, FBXW12, GABBR1, GUK1, HDGF, KCTD13, LYRM1, MGAT3, MIX23, MROH1, MTHFSD, NBEA, NCOA2, NIP7, OGFOD3, PNPLA3, POLDIP2, POU3F3, PPP2R5C, PSORS1C1, RABL2A, RNGTT, RTF2, RTN3, SF3B5, TBC1D20, TLCD2, UBL3, UFM1, ZMYM6
Column: 41540_2019_90_MOESM4_ESM.xlsx-BRCA_GeneSets-Unnamed_124
Caption: of the data, the clusters of co-expression (subsequently referred to as modules, Supplemental Table **2**)  Supplemental Table 2

Genes (50): ARHGEF38, ARID3A, ASB13, AZI2, BNIP3, C16orf54, CALN1, CAMK1D, CAMK4, CCDC77, CDIN1, CDKN3, CFI, CIZ1, COX4I2, DCP1A, DNAAF9, FCF1, GABRD, GALNT3, HAX1, HEATR1, KATNIP, MAPK3, MGAT5B, MICOS13, MMP28, MROH6, MTSS2, MYF5, NCKAP5, NDRG1, NKX6-1, NME1-NME2, OXLD1, POLDIP3, POU3F3, PPP1R1B, PPP2R5E, PSPH, RANGAP1, RPF2, RPP25L, SART1, SCAND1, SFT2D1, TCFL5, UCHL3, UGGT2, ZNF277
Column: 41540_2019_90_MOESM4_ESM.xlsx-BRCA_GeneSets-Unnamed_125
Caption: of the data, the clusters of co-expression (subsequently referred to as modules, Supplemental Table **2**)  Supplemental Table 2

Genes (47): ADISSP, ARID3A, ARID3B, ATP6V1G1, B3GALNT1, BORCS7, C19orf12, C22orf31, CACNA1C, CALU, CAP1, CCDC127, CDT1, CHL1, CLASP1, CPE, DDB2, GALNT11, GARNL3, HCN3, KIF22, MAPK8IP3, MRPL13, MRPL22, MSI1, MVD, NDUFAF6, NEDD8, NIPAL4, NOB1, NOL11, PARD6A, POLR2F, PPP1R1B, PPP4R3A, PROCA1, RASL10A, RPRD1A, RSPH3, SCYL1, SEC23B, SHPRH, SLC25A11, TMEM107, UFM1, UPF3A, ZNF282
Column: 41540_2019_90_MOESM4_ESM.xlsx-BRCA_GeneSets-Unnamed_126
Caption: of the data, the clusters of co-expression (subsequently referred to as modules, Supplemental Table **2**)  Supplemental Table 2

Genes (50): ARID3B, ARL4D, ASMTL, ATP7A, B4GALT1, BPGM, C20orf141, CACNA1G, CACNA2D4, CAND2, CAPG, CAPZB, CCDC138, CEBPG, CHRDL1, CLCN2, CPED1, DDX6, FGFBP3, GALR1, GATD3, HDGF, IARS2, KNOP1, MRPL15, MRPL41, MUC6, NAE1, NDUFB9, NEMF, NOL3, NPB, NPTX1, PCDHA6, POLR3H, PRMT5, PROCA1, PSMB3, RALA, RBX1, RRAGA, RTN4IP1, SELENOH, SELENOS, SLC17A5, TMEM256, UGGT2, UQCC5, USP12, ZNF394
Column: 41540_2019_90_MOESM4_ESM.xlsx-BRCA_GeneSets-Unnamed_127
Caption: of the data, the clusters of co-expression (subsequently referred to as modules, Supplemental Table **2**)  Supplemental Table 2

Genes (50): ARL14, ARL4D, ASPH, ATP7B, B4GALT4, BRAP, C21orf91, CACNA2D1, CACTIN, CALHM6, CAPN6, CARD8, CASP14, CCDC150, CEBPZ, CHST1, CLEC18C, CRTAC1, DDX17, GC, GCNA, HEATR1, IBA57, KRT33A, MARF1, MRPL57, MRPS28, NFAT5, NOCT, NOVA1, NPLOC4, NSG2, NUDT21, PCTP, PPIL2, PRPF39, PSMB3, PSMC3IP, RBM48, RHBDD3, RTTN, RWDD1, SF3B2, SLC35A1, SLC4A3, SMYD4, TMEM230, UPF3A, USPL1, ZNF655
Column: 41540_2019_90_MOESM4_ESM.xlsx-BRCA_GeneSets-Unnamed_128
Caption: of the data, the clusters of co-expression (subsequently referred to as modules, Supplemental Table **2**)  Supplemental Table 2

Genes (45): ARL14, ASTE1, ATP5IF1, BRCC3, CA2, CAD, CADM1, CAMK1, CAPZA3, CARD11, CAVIN1, CCHCR1, CENPA, CHST7, CLIC1, CSGALNACT1, DENND6A, GCNT7, GDPD5, IGSF5, LAMA5, MAZ, MRPS2, MTBP, MYF5, NFATC3, NT5C, NUDT13, NUP93, NXPH3, PSEN1, PSMC3IP, PSMD3, RCC1L, RWDD2A, SEH1L, SIGIRR, SLC52A3, SMAP1, SNX17, TOP3A, TRIB3, USP12, UTP14C, ZNF777
Column: 41540_2019_90_MOESM4_ESM.xlsx-BRCA_GeneSets-Unnamed_129
Caption: of the data, the clusters of co-expression (subsequently referred to as modules, Supplemental Table **2**)  Supplemental Table 2

Genes (48): ASTN2, ATRNL1, BAG3, BRDT, CA3, CADM4, CADPS, CAMK2D, CARD16, CAVIN3, CCNA2, CENPE, CIDEA, CLP1, CSPG4, DENND6B, GGT7, IARS2, IGSF8, LARP1, MCRIP2, MRRF, MTDH, NIP7, NIPAL4, NRBP2, NUDT14, NUP85, NUTF2, ODAD2, OXCT2, PDK2, PRR14L, PSMB5, PSMD11, PSMD3, REPIN1, RPRML, SCAF8, SELENOT, SMIM26, SMIM8, SOX5, TP53, TRPC4AP, USPL1, VPS36, ZNHIT1
Column: 41540_2019_90_MOESM4_ESM.xlsx-BRCA_GeneSets-Unnamed_130
Caption: of the data, the clusters of co-expression (subsequently referred to as modules, Supplemental Table **2**)  Supplemental Table 2

Genes (50): ARPP21, ATG16L1, ATXN2, BAZ1A, BRWD1, CA5B, CALD1, CALM3, CAMK4, CARMIL2, CAVIN4, CCDC8, CCNB1, CENPF, CIMAP1D, CLPP, CTSG, DHRS1, GIGYF1, IBA57, IGSF9, LCMT1, METRN, MTERF3, MTNR1B, NKX6-1, NPTX1, NSMAF, ODAD2, OGFOD1, OSGEP, PDIA2, PGS1, PSMC1, PSMD11, PSME3, RABL2A, RHBDD2, RPS19BP1, SEC63, SEPSECS, SIPA1, SMPDL3A, SNRPB, SPAG7, TRAPPC1, TTI1, UTP14C, VWA8, ZP3
Column: 41540_2019_90_MOESM4_ESM.xlsx-BRCA_GeneSets-Unnamed_131
Caption: of the data, the clusters of co-expression (subsequently referred to as modules, Supplemental Table **2**)  Supplemental Table 2

Genes (48): ARPP21, ARR3, ATP1A4, AZGP1, BAZ2B, BRWD3, CA9, CALHM2, CALR, CAP1, CASP1, CBR1, CCDC80, CCNB2, CENPH, CKMT2, CLPTM1, CXCL12, DHX30, GNB4, IGSF5, ILF2, MTFR1, MVB12B, NOB1, NSG2, NSMCE2, OGFOD3, OSGIN1, OTUB2, PDZD4, PHB1, PSMC6, PSME3, PTGES, RANGAP1, RINT1, RRP7A, SENP6, SHB, SLC25A22, SNRPB2, SNX14, STX8, TTPAL, VPS36, WBP4, ZSCAN21
Column: 41540_2019_90_MOESM4_ESM.xlsx-BRCA_GeneSets-Unnamed_132
Caption: of the data, the clusters of co-expression (subsequently referred to as modules, Supplemental Table **2**)  Supplemental Table 2

Genes (48): ARR3, ARSF, ATP1B1, BBIP1, BTBD1, CA13, CALHM5, CAPG, CAPNS1, CASP4, CCDC85A, CCDC9B, CCNE1, CENPI, CLDN5, CLTB, DIPK2B, DMRT3, FRG1, GNB1, GNL3L, IGSF8, INTS3, METTL9, MTSS1, MYL6, NOL3, NUDCD1, NXPH3, OXA1L, OXLD1, PLG, POLG2, PTGES, PYY, RABGGTA, RASL10A, RSBN1L, SERAC1, SLC12A7, SLC29A2, SNX5, STX7, TIMM22, TTC19, UCKL1, VWA8, XPO4
Column: 41540_2019_90_MOESM4_ESM.xlsx-BRCA_GeneSets-Unnamed_133
Caption: of the data, the clusters of co-expression (subsequently referred to as modules, Supplemental Table **2**)  Supplemental Table 2

Genes (47): ARSF, ART1, AZU1, BBS10, BTD, CACHD1, CALN1, CAPNS2, CARD8, CASP5, CCDC71L, CCNF, CLEC1A, CLUH, CPAP, CYGB, DMTF1, GOLGA3, GOSR2, IGSF9, INTS7, METTL22, MYBL1, NABP2, NUDT21, OXCT2, PACS2, PARD6A, PNMA3, PPM1D, PYY, RAB5C, RALGAPA1, RBX1, RTCB, SAMD10, SERINC1, SLC25A51, SOX12, SPCS2, STXBP5, TENT4B, TLCD2, TVP23B, UQCC1, WBP4, ZC3H13
Column: 41540_2019_90_MOESM4_ESM.xlsx-BRCA_GeneSets-Unnamed_134
Caption: of the data, the clusters of co-expression (subsequently referred to as modules, Supplemental Table **2**)  Supplemental Table 2

Genes (49): ART1, ART4, ATP6V1G1, B3GAT1, BBS12, BTF3, CALB2, CALU, CARD9, CARM1, CASP8, CCDC82, CCL26, CCSAP, CENPK, CLEC3B, CMC4, CYP11A1, DNAH1, GOLGA6L9, GP6, ILF2, IP6K3, LITAF, METTL26, NDOR1, NUP93, OPLAH, PAPOLA, PCDHA6, PDF, PDIA2, POU6F2, PPP2R3B, RAB11FIP4, RAB5C, RBM23, RHBDD3, RTL6, SCRN1, SF3B5, SLC45A3, SPAG4, SYNCRIP, TXNDC17, VAPB, XPO4, ZDHHC20, ZNRD2
Column: 41540_2019_90_MOESM4_ESM.xlsx-BRCA_GeneSets-Unnamed_135
Caption: of the data, the clusters of co-expression (subsequently referred to as modules, Supplemental Table **2**)  Supplemental Table 2

Genes (44): ART4, ASB4, ATP7A, BCAP31, BUB3, CALML3, CAPZB, CARD11, CARTPT, CASP10, CCDC89, CCNY, CCT4, CENPL, CLEC14A, CNOT3, CYTL1, DOCK6, GPATCH2L, INTS3, IRF2BP2, LMF1, METTL27, NAPRT, NUTF2, OR7D2, PCTP, PDZD4, PHKB, PPFIA3, PRKAR1A, RAB11FIP4, RAD51D, RCOR1, SDHAF4, SFT2D1, SMAD2, SRC, STX3, SYNJ2, TMEM107, UBB, ZC3H13, ZMYM2
Column: 41540_2019_90_MOESM4_ESM.xlsx-BRCA_GeneSets-Unnamed_136
Caption: of the data, the clusters of co-expression (subsequently referred to as modules, Supplemental Table **2**)  Supplemental Table 2

Genes (47): ASB4, ASCL3, ATP7B, B9D1, BCAS2, BZW1, CALML4, CARD16, CASS4, CASZ1, CCDC102A, CCR10, CCT5, CENPM, CLIC2, CMKLR2, CNOT11, COXFA4, DCD, DOK4, GOLGA8B, INTS7, IRF6, MGRN1, NBN, OGFOD1, OSGIN2, PCK2, PHLPP2, PLG, PPP1R10, PRPSAP1, RAD51D, RAPGEFL1, RDH11, RPRML, SAMM50, SEC61G, SGPP2, SMAD4, SRXN1, TAB2, TMEM256, UBE2G1, YTHDF1, ZDHHC20, ZMYM5
Column: 41540_2019_90_MOESM4_ESM.xlsx-BRCA_GeneSets-Unnamed_137
Caption: of the data, the clusters of co-expression (subsequently referred to as modules, Supplemental Table **2**)  Supplemental Table 2

Genes (43): ASCL3, ASGR2, ATP8A2, BAG1, BCCIP, C1D, CALML5, CARMIL2, CASP14, CBLC, CCT7, CD55, CLIC5, CNPPD1, DCLK1, DTX3, GRK4, IP6K3, ISG20L2, MICALL2, NCOA2, NDUFA8, OSGIN1, OTUD6B, PCLO, PDK2, PIEZO1, PNMA3, PRM3, PSMC5, RAPGEFL1, RASA4B, RIOX1, RPS19BP1, SBF1, SEM1, SHPRH, SMARCA2, SS18L1, TAF1L, TAF4B, YWHAB, ZMYM2
Column: 41540_2019_90_MOESM4_ESM.xlsx-BRCA_GeneSets-Unnamed_138
Caption: of the data, the clusters of co-expression (subsequently referred to as modules, Supplemental Table **2**)  Supplemental Table 2

Genes (45): ASGR2, ASIC4, ATP9B, BBS1, BCDIN3D, C1GALT1C1, CAMK1D, CASP1, CAVIN1, CC2D1A, CCDC69, CCL2, CD81, CENPQ, CMA1, CNPY3, DDIT4L, DUSP26, GALNT3, IRF2BP2, ITPKB, MLST8, NDRG1, NDUFA10, PCNX4, PGS1, PLA2G15, POLR1G, POU6F2, PSD, PSMD12, RASA4B, RPS6KA5, RRP7A, SELENOO, SLC4A2, SLC6A11, SMCHD1, STAU1, TAF6L, TBC1D32, TOP3A, USP43, ZBTB46, ZMYM5
Column: 41540_2019_90_MOESM4_ESM.xlsx-BRCA_GeneSets-Unnamed_139
Caption: of the data, the clusters of co-expression (subsequently referred to as modules, Supplemental Table **2**)  Supplemental Table 2

Genes (43): ASIC4, ASIP, ATPAF2, BBS4, BCL10, CASP4, CAVIN3, CC2D1B, CCDC88A, CCNA1, CD99, CDC6, CENPU, COLGALT1, DEFB124, DYNC1H1, GALNT11, GOLGA8G, GSAP, IRF6, IWS1, MMP17, NDUFAF6, NDUFB1, OXR1, PHB1, PIGH, PLEKHG4, PPFIA3, PSD2, PTRH2, RBP3, RRN3, SLC12A9, SLC17A5, SMU1, STK35, TAF10, TBP, TENT4B, TP53, VAMP2, ZCCHC3
Column: 41540_2019_90_MOESM4_ESM.xlsx-BRCA_GeneSets-Unnamed_140
Caption: of the data, the clusters of co-expression (subsequently referred to as modules, Supplemental Table **2**)  Supplemental Table 2

Paper: PMC6459838 (part 3 of 35)
